Gene lists read by software from the paper's tables and supplementary files (Rummagene). Names were converted to human gene symbols, whatever the organism studied; row order is not kept.

Genes (1371): SDK1, HSP90AA1, NDRG2, SLIT2, LDHC, IFT70A, PTPRC, PTGIS, CHST3, TANK, PTPRF, CBL, ANO9, LCT, PTEN, MAP3K6, SERPINF2, RANBP1, GLDC, MT-ND4, RAD9A, CCNB1, MED1, PTN, NEDD4, MCTS1, DVL1, NAALADL1, FUT8, PSMB9, DHRS9, IQGAP1, DDC, UBE2B, DRD4, ITGB2, RNASE9, PIK3CG, NUP93, KDM4D, TRMT112, FGD5, SLC43A1, RAB5C, MYCN, PAWR, OR1L4, GADD45G, KIAA1549L, DAB2IP, DRD2, HCN4, PLPPR5, KCNJ12, SNCA, CALB1, LAMA4, CTNNA3, TBC1D24, PITX3, SMAD6, MAP3K3, CREM, RCSD1, STAT1, ARFGEF1, IAPP, SNRNP70, MGMT, RARA, SLC16A5, CHRNA5, PLAAT3, TAOK3, TRPV4, GOLGA8A, SUMO1, NUP62, STAT6, NME1, SH3RF1, GPR17, STN1, PTF1A, CASP9, TRIM22, EHD2, NES, NDRG1, CMKLR2, ID2, UTS2, PTGER3, XDH, BRD7, PERP, ESRRA, HTR2B, PTPN6, DLG1, H3C10, ETV2, HSD17B2, VAPB, NR5A1, CKAP2L, LSM2, TNFAIP6, S1PR2, HSF1, FGF19, MVP, ACSL4, POU3F2, MOCS3, DNAJA1, GTF2E2, CALCA, KLC3, U2AF2, EFNA2, DGKZ, PDIA3, LCP1, RAD21, CEMIP, CARM1, APH1A, LMF2, POFUT1, NPY, RAB14, NUP37, DYNC2LI1, DPY19L2, SLC26A11, TAF9, AMER2, TLR9, RAD51B, PPP3CB, SLC35F6, CEL, IRS2, CXCL9, SMAD2, NCKAP1L, RNF24, TPM1, TGFB1, WNT2, CADM3, FGFBP3, ILK, FGFR4, GIP, WAS, PTGS1, HSPA6, RPS6KA3, PSMD2, POPDC1, TDP1, AKR1C3, MCOLN1, SYNGR1, FGF9, AGT, RPSA, DDIT3, TC2N, CEBPE, PSMD3, GPS1, LAT2, TXLNA, PPP1R8, SLC26A6, APPL1, SEC24A, KCTD1, FLNB, MYG1, RAB40AL, HPN, PABPC1, AGO4, HHIP, CLDN6, HSD17B12, CALR, NDEL1, FGF14, RTN4R, LIF, HIF1A, FARP1, NCS1, SLC39A11, VLDLR, DAPK2, MYO1E, TARBP2, GRHL3, ZMYND8, STX8, FGA, DMD, SPHK1, ANGPTL3, NTF3, SPI1, SNIP1, ERCC6L, CYLD, WDR77, FBLN5, CALCOCO2, RXFP2, OAZ3, ATP5F1B, VEGFB, COX4I1, SLC26A5, ENAH, SEC23B, CAVIN3, PCNA, ATP1B2, MIOS, SUCLA2, MYRIP, COLQ, CDK5, CLDN14, PPP2R2A, EZH1, SEMA4A, GAS6, RPGRIP1L, PLA2G4D, PAX5, FGF4, SYNCRIP, DGUOK, TNFRSF6B, PDGFA, RAP2B, NLGN1, BMP8B, P2RX5, SBF2, SC5D, PCDHGA12, EP300, OR52P1, LEFTY2, RPL6, STK4, ARSG, IL1R1, DENND1A, KARS1, ATG13, IKBKB, EBF2, COX4I2, ZP4, ATP8B1, ASPM, ARHGEF6, MAPKAPK2, BCL2, C5AR1, RETN, PIK3R1, STAR, GIPC1, NUP54, DYNLL2, TRIM72, APOE, ERBIN, AK2, ELK1, CRH, ERCC1, TRAF2, TNFSF15, AGO1, SNAI1, ADCY10, UBR5, SRC, STRA6, MMP17, UGT1A1, PPARA, GRIK5, KCNA1, ADAM8, CRABP1, ENTPD8, HPS1, CTNNB1, ABL1, ENTPD2, XIAP, NR1H3, RAF1, AQP3, PAF1, STK24, SLC25A25, PVR, ITGA7, MYO1A, PRKAG2, ANAPC15, BCR, ATP12A, IL33, SOD2, TBX21, PRLH, TBPL1, ELMO2, THBS2, CNTN4, SIK1, TNR, CNNM2, SAMD8, TTN, ACTN4, PLA2G5, LEP, FOXC2, GDI1, NEUROG1, NR2E1, CETP, GLRA3, PLK3, CACNA1H, RAB5A, CHEK1, BMPR2, FEZF2, TIAM1, SH3BP5L, FBN1, MUSK, SLC1A1, PYDC1, PLXNC1, DCTPP1, BCAN, SIRT1, CLN8, GBP1, MID2, SYTL1, APOM, ATP6AP2, NPR2, PLAUR, ANAPC13, ITIH4, CREB3L3, ZW10, SNRPA, DPH6, H4C2, HAND1, SLAMF1, PTPN11, ALKBH8, FOXL2, PARK7, SLC16A10, LGALS3BP, ITFG2, UHRF2, CXCL12, KLF15, ABI2, BUD31, ELOVL2, TTK, MECOM, PRKACB, GALT, KLRC4-KLRK1, GTF2H2, GRIN2A, P2RY2, GRB2, ACTN2, RGS8, HAX1, NMBR, LRRK2, LAS1L, FAF1, PIGV, ICMT, HASPIN, KDR, SERPINB3, ZBP1, DELE1, MAML1, SPP1, FRG1, ZDHHC23, RSPO2, PCYT2, SLC26A4, NLRP12, UNC13B, CACNA1S, PSMB5, NOS2, OCRL, ZBTB1, LCK, CHL1, DIXDC1, GUCA2A, FCER1A, LPO, SDC1, CST1, NDUFA1, GJB2, ACSM5, TLR4, KCNAB2, FUZ, CD1E, KRIT1, TPI1, AFG3L2, TULP3, GRHL2, CIMAP2, CHMP7, EGF, ITGA1, RBBP8, KIF13B, LIPT2, THRSP, ARRB2, RACK1, SMAD4, NCOR2, PLCG1, PHEX, RNASE2, IL6ST, MRPS14, RHOU, SLC9A4, GADD45A, MOGAT2, CNNM4, CLRN1, ATR, RAG2, UBOX5, ATP2B2, PSMB8, AKAP6, GPLD1, PHLPP2, OR11H12, RAD51, F3, SEC61A1, NBN, UQCR11, IL26, TNFSF10, RAB11B, ABCC1, SCYL1, JAK2, AGR2, TNFRSF1A, ARL6, PARD6A, PPP3R1, DEFB128, SPTA1, IRAK4, ACSL1, OR2T11, MAP6D1, B4GALNT2, GABRB1, PTPRK, PDE6A, AKR7A2, CD58, CHSY1, OR6F1, LTV1, RAPGEF3, LAT, TNIP1, KNG1, SECISBP2, SETDB2, DUSP12, VPS16, FKBP1B, CMTM2, BCL2L1, CNTN2, TSPY2, ATF2, SUFU, ZFPM1, PSMB11, BSG, ANKRD54, CPNE2, OR2T34, APOA1, LIMK2, PBLD, MPP7, GLG1, EEF1A2, BICD1, BLM, ATP6V0B, SLC17A2, CBR1, CPNE6, DERA, MND1, CNTNAP4, GCKR, SLC25A53, CMTM4, XRCC1, TDRD6, DUSP9, CCDC22, RHOBTB3, AKT1, MAP2K4, B3GAT2, C3AR1, NOG, CTSF, F2, BMERB1, STING1, RPL18A, CD274, CTBP2, UQCR10, CDK1, TUSC2, CPEB1, FMN1, ADCY3, YAP1, CLASP1, DAXX, GSN, BCL6, LEF1, CXCR2, MYL5, TEC, APOF, PAFAH1B1, UNC13D, MASTL, GLRB, DKC1, SLC9A3, DMC1, MUL1, SET, ITSN2, SEMA4C, SFRP1, TRIM71, ACP7, PTPDC1, MEIS2, PAEP, OAS3, PON3, EHHADH, POLE, ANKS1B, MAP6, P2RX4, CAMSAP2, VIP, PAX8, CPZ, SGK1, RAC1, RB1, SSTR2, CEP164, TGFB2, CLDN16, NTHL1, ADIPOQ, RGS9, GFI1, H4C4, PSMC2, FBXW7, DHX9, HDAC9, ZDHHC2, SMURF1, KRT84, ARID4A, SDCBP, RPL15, SHOX2, NDUFS7, SMYD3, LBP, ITM2C, SCGB3A1, PRAME, SIN3A, LHX1, TIPIN, PDE4B, TBX3, ATP6V1H, SLC6A18, CHMP4B, FOLR1, SGCG, NLRP2, RYR3, SLC6A5, H2BC17, NLK, ITGB1BP1, H4C11, FDFT1, SLC6A15, SYBU, PCGF2, SLC11A1, RPS5, CXCL6, VAMP1, PNPO, HRH4, BTK, MCOLN3, LIPA, S100A12, FOS, STRAP, ELOB, PDHA2, PRKCE, TUBB, TIMELESS, TRPV2, CYP1B1, TOMM40, ZPR1, GALR1, CPS1, SLC8A3, ROBO1, RPS4X, POFUT3, ATP6V0A2, KDSR, TFIP11, FGF13, SETD2, PSME4, HHEX, BAIAP2, TRPC1, THOC5, COQ7, HMGB1, MLST8, RNPS1, SYT1, LRRK1, KLB, S100A1, NF1, PPARGC1B, TRAM1, DCAF1, HACD1, OR10T2, TBC1D21, ABI1, TRPC6, RAB3GAP1, TOMM20, OSBP, PPAT, UBE2E1, CHP2, MEIOB, H2AC7, ATP5MC2, RYR2, SDHB, GRIA3, PDE1A, CHAC1, OR51S1, TP53BP2, GLRA1, DDX39B, TM7SF2, ALG1, TSSK4, CCKAR, SPTBN5, CYP2F1, PRKCH, CCL2, RAB2B, CMA1, OTULIN, HCN3, SCGB1A1, PCDHA6, SDF4, OSBPL7, FKBP1A, RCC2, MMP14, INS-IGF2, PROM1, TACR3, CTR9, CDCA2, ATF3, UGCG, CEBPZ, PAK3, NR4A3, AKAP8L, SLAMF6, ECSCR, DMTN, NTSR1, GABRR3, FERMT2, GDF9, S1PR4, IPCEF1, MGST1, ADH5, H4C12, CIAO2A, PMM2, ACTB, BIRC3, SELENON, TTC19, COX6A1, SCG2, REL, TNFRSF9, RARS1, NAA25, SLC29A1, CAMK4, CTNNA1, DYNC1LI2, C1QTNF12, PIDD1, MAP3K12, HBE1, FOSL1, TRPM7, LTF, FBXO6, NKX6-1, ACTN1, AKAP9, PIK3R2, IL2, AURKC, CCT2, CLMP, ZDHHC16, TOMM5, PSMC6, HOXA3, SRSF3, PSMA5, ZNF335, PRKCQ, CD27, DLG2, HSPA5, CACNA1I, EIF3I, FUT4, PPT1, C16orf89, H4C9, STMN4, RPS3A, ERG28, UGT2B15, SHANK2, DNER, EEF1A1, CSTA, CXCR4, THBS1, CARMIL1, FMR1, CHRNA3, REN, TBC1D17, PLK2, GATA4, ADRA1A, PRKCB, HLA-F, RRS1, SLC27A5, RHOQ, GLMN, CTSK, BMP2, CCN4, ATOX1, RAB7A, CLIC5, KRT80, SOX11, PPP1R3D, RAB37, G6PC1, ACACA, CD2AP, FLCN, ANXA2, SRSF11, MYL2, GTF2F2, KCNQ4, ADAMTS12, YWHAH, FGD4, FBXO31, UGT2A3, EZR, GRIN2C, FGF1, TNF, ATF5, COG6, SYN3, ACTR1A, TAC1, PPY, ERLIN1, ZAP70, TMSB4Y, IP6K1, CDC23, RPS26, DACT1, AGXT, CREBRF, TBC1D16, SHC1, ZFYVE16, CTNNBIP1, RNF146, TKFC, IL13, KISS1, PIWIL1, SKIL, RPS9, TRIB1, UBE2W, KCNN2, FABP7, PSEN1, GUCY2F, TSR1, CDK5RAP1, ARHGAP18, ZIC3, NUP35, WNT2B, RNF207, DLC1, ESYT2, C3, IL20RB, BST2, DYNLL1, SHMT2, EDN3, PIGA, MBD2, IL2RG, NCMAP, PHF5A, ZRSR2, PMF1, OR1D5, MLYCD, CDC42, BMP4, FAAP20, SLC66A1, MEN1, GCK, IRF4, POLR2G, PRKAB2, GGA2, TTLL6, ZNF285, EIF2AK2, PKLR, MAPK3, PDP1, FPGS, NECTIN2, H3-3B, BAK1, PDHB, FN1, MED24, TLR3, ALDH1L1, MYF5, FFAR2, INSR, ALG2, WFDC13, DCUN1D1, WDR1, KLF2, MRPL14, RPS21, PSMB7, CD3E, ARFGAP1, SCEL, EXOC4, PCBP3, TYW1, SOX6, FSTL4, FIS1, FBXL5, FBXO45, ROCK1, MAPK8IP1, ATG14, LPGAT1, SLC12A4, RPL27, GBP5, PML, SLC12A8, RP1, ITPR2, H3C2, EYA4, KIR2DS1, RHOC, KRTAP10-6, RALA, SLX1A, IRS1, GBF1, SOX9, TRPM3, RIPK2, KYNU, SMG1, ZFYVE28, BOC, POM121, RNPEP, RPS24, CHUK, FGF10, DEFB104A, LSM14A, JAG2, BCL2L11, IGF1, PDPN, PACRG, SHMT1, CCL11, VANGL2, OR51D1, SORBS1, NUP133, PGM1, SSB, APC, MIS12, CXCL10, RCC1, PSAP, SDK2, RAB8A, PCM1, ENG, PRR5, C8B, TP53INP2, C1QTNF6, GPM6B, HRAS, NDFIP1, SYNE1, NPR1, NFIA, LILRB3, SRF, TNIK, PFN2, SREBF2, RGCC, EDEM2, PYGO1, RBX1, GPR83, SRCIN1, RPS3, LY9, GAB1, WRN, GRK6, NSG1, VAMP8, AMH, TNFSF13, AGER, DDHD2, UBE4B, CEPT1, SPINK5, VNN1, HAP1, KIF26B, PCSK9, CSF1R, PPP1R2, ADNP, ADCY9, STAT5B, PIK3R6, FXYD1, CLCN3, TBC1D12, STARD7, SOX21, IFT54, MT-ND4L, UBE2V2, WNT1, MMP3, ENO1, STOM, ELP4, PMAIP1, KCNG1, AKR1B10, SHH, AIFM1, CRKL, EDAR, ARHGEF10L, ATL2, TOX2, SMNDC1, ROR2, DRD1, TP73, SRFBP1, INCENP, EZH2, MC4R, CAPZA3, FBXL7, MYC, GANC, IFT20, ENOSF1, SMPD3, SLC25A23, EIF3CL, TNFSF18, FXN, BIK, P2RX3, PI4KB, PPP1R15A, UNC93B1, RAB11FIP5, HGF, ADRB2, H4C8, METRNL, CORO1B, TGFBR2, NGFR, MAEL, KLF4, CCDC88A, HOXA9, VPS41, RANGAP1, VAV1, MLXIP, COP1, ASPH, MRTFA, TRPS1, HMBS, UBE2V1, DNA2, APBB1, XCR1, PPARD, IGFBP4, SOCS5, TOMM7, PIGP, TJP1, RC3H1, CCL24, SLC22A8, RASGRP1, CCNE2, CCT5, P2RX2, CILK1, GPR119, EDF1, RANBP9, PLCB1, AHI1, BRD4, CCDC13, PKD2, SYTL5, CYB561D2, HSPG2, RPS27A, MAP9, ESR2, ALDOA, GPER1, PDGFRB, TGFBR1, SLC35D1, VSX1, RAB1A, OGG1, GSK3B, XKR8, NEUROD1, SYT12, NUP205, FCGR1A, PPP1CC, SCX, TP53, UPK3A, SUV39H1, TYRO3, NPAT, VAV2, PRSS56, LAMTOR2, PRLR, STUB1, COX8C, RAB20, RPL5, KEAP1, KRT19, CHD7, GPSM3, PARVG, CCBE1, WNT3A, WDR73, GABBR1, ATP6V0E1, PRKCD, ANKHD1, RIC3, SLC16A11, PIH1D1, CCR7, CD47, ENPP7, HMGA2, CAMK2A, SMAD7, CX3CR1, ACOT13, KCNAB1, ARIH2, NPM1, USP33, KDM2B, SAA1, NPS, VCAN, ACOT12, UPF1, PLCG2, TNNC1, DNAAF1, TIMP2, EAF2, ZNF658, TP63, RET, C1QBP, PYCARD, FOXA3, PIK3C3, PTK2B, AP2A2, AMIGO1, TRIM21, ANXA1, ACVR1, TOR1A, PKIG, ISG20L2, NODAL, ATP13A3, TMEM39A, PRKCZ, TFAP2B, CCNE1, CHMP6, ADAMTS13, FUS, MSH6, RPL14, COL8A2, INHBE, STEAP1B, TGFB1I1, CCT8L2, STXBP5, TNFSF11, NHERF1, SARM1, P4HA1, SLC7A4, INTS13, TXNIP, EDA, ADPRH, BTRC, OXSR1, HOXB5, AMBRA1, NGLY1, SPNS2, SMARCA4, CDKN1C, HSD17B4, ACTG1, DLG3, TADA3, STX7, JAK3, SLC20A1, XRCC3, MAPK1, MYH7, H2AC25, PLA2G4B, H4C6, ANK3, NSMCE1, NME6, ATP5F1E, PRSS3, MNAT1, SLC9A1, EPHA1, BPTF, MAP2K1, CYSLTR1, SPACA3, KCNC4, WNT9A, MYH9, FAS, CHRM2, PTPN2, STRADA, MRPS15, GIMAP4, NUP58, SNX1, EREG, MAG, ELL3, FBLN1, SLC25A17, CLIP1, DDX20, XPNPEP3, MRPL12, MYLIP, CAV3, REG3A, TRIM62, HSPBP1, ATP6V0A1, DEFA6, EIF5A, PLPP2, NOL6, RP2, TERF2, PTCHD3, NPPC, CD209, RPS6KA5, TRPM4, STXBP1, JMY, HDAC2, TAF1, MFNG, NCOR1, PTK2, ZFP36, ART1, SCRIB, BCL10, FOXO4, KNTC1, SLC17A7
Column: pone.0200003.s006.txt--Unnamed_104

Genes (1346): FANCG, SEPHS1, FHL1, NTN1, TOMM7, ADCY7, COASY, PDPK1, SVBP, PSMB6, PLK1, SMC4, PIK3R5, KLHL6, F3, H2AX, FES, MAD2L2, GPS2, BAX, RGS2, RGN, SUCLG1, CD40, MRPS7, PROM1, PACSIN3, TLR2, SMARCA4, MAP10, RPS8, ERCC1, SNCA, MED9, DLD, RANBP2, ALAS2, LSM3, MTOR, THOC5, PIBF1, CD44, ZMYM2, RPL39, CALHM2, B4GALNT1, MAPK1, CIB3, P2RX3, ABRAXAS1, TRH, NKAP, PLA2G6, NME8, SMARCD1, LPIN3, CBS, SLC1A3, SDHC, TBX6, HECW1, GAL3ST4, PRMT2, CD1C, CLDN15, LAMA5, PDPR, NGDN, EIF3A, PPP1R15A, SOX2, PSME3, NSUN4, WEE1, LIG4, NANOS2, HNF4A, NOS3, NRXN1, CORO1A, SLC25A26, CLSTN2, CX3CL1, SIPA1, FCER1A, DEFA5, CRTAM, PSMD12, ARSH, PKN1, FZD5, OR10J5, AKT1, SLC29A1, RALB, RXFP2, KNL1, GPR18, NT5C1B, NDP, RBSN, TMEM64, STX4, POLR3H, NSD2, DPF2, MST1R, RPS29, SEL1L, EFNB1, BLK, SHC2, SRPK1, NUP35, TUBA3E, NODAL, STARD8, CHRNB1, TSPOAP1, AKAP7, KDM2B, UBTF, RLN2, RNF19B, SLC13A2, ZNF544, MCOLN1, HAND1, CDK5RAP3, CNTNAP1, CPLX2, ANXA5, HDAC7, EDC3, SPCS1, MYRIP, QSOX1, VAMP5, PRKCI, AP3S1, PSMD1, PEMT, TRPC3, SNX21, MAPT, PAK1, FBLN2, TIRAP, FCER2, INMT, TNFRSF12A, SMC1A, DTD1, MGST1, CARMIL2, RPS4Y1, SNRPA1, NELFE, SLC22A7, PAWR, MED1, IL22RA2, XRCC4, SAV1, ALS2, USP10, RACGAP1, UCHL1, GBP1, PSMC6, FOXI1, KCNE3, BFSP2, GUCY1A1, ISLR2, H4C3, STAT5A, HPN, PPID, ASIC3, SPACA3, KIT, QRSL1, PSMD13, FLVCR1, CDH1, LRTOMT, USP48, GALNT16, F2R, E2F7, CDK6, PHACTR4, UNC13D, NMS, SLC30A1, PIK3CA, CHGA, FEM1A, AP2B1, PRAMEF5, DHCR24, MALT1, VDAC1, ITGA5, KCNA10, EGF, NLGN4X, CHST15, TRPM5, SLC39A1, ACOX3, MRPS2, BUB1, CTNND2, DPP4, BMPR1B, SOX8, NOD1, VWF, RORC, LDHB, TAS2R9, B3GNT3, ABCD3, ENPP6, LILRB1, PRKACA, TRPC1, LRRK1, SLC35B3, TRIM54, MGAT3, SLC47A1, VNN1, SLC37A4, GARNL3, MYBPH, RAF1, SSH1, IFNA6, MC4R, IGF2BP1, MECP2, CERS5, RPLP0, CCR2, RAP1A, IQGAP1, DDX53, RPS5, SMARCAD1, TNFRSF1A, UNC50, ORC2, MTBP, EPHA7, NUMB, FGF19, PTK2, ATP1A4, RSPO2, HPSE, PLA2G5, PTPN22, SKI, NTS, SRSF9, TUBGCP2, NTF4, BTK, COLEC12, WDR19, NSMCE4A, XAF1, TINAG, XAB2, PGAM4, NBL1, RRM2, SNAI2, PLA1A, DXO, SLC1A4, SLC26A4, DDB1, GPI, GOLGA4, ALDH9A1, BCDIN3D, GINS3, ACTR3, TNFRSF10A, RBBP7, CYP2J2, GLI3, PLXNA3, BBS7, UBL4B, LRIT3, E2F5, CCNE1, SMAD3, BET1, RPS6, MDGA1, CHP2, MERTK, AKT2, MSH2, AP5S1, ESAM, HTR1D, TMEM175, NKX3-1, ARRB1, CCL4, ZC3H12A, PTK6, IL4R, CORIN, PMEL, ITGA2, HIPK2, EFNA5, HIKESHI, CCL19, SYTL5, GCM1, PTTG2, MAP3K8, IL2RA, EPHA3, LIPC, PML, LRP6, HRG, ARRB2, HOXB6, MYL3, KRTAP4-12, LPL, ANAPC10, RAB22A, BMP5, RPL37A, NLRX1, DUSP10, SLC35A5, DNAJB2, GPX1, GATA1, SHANK1, CAPZA2, HCLS1, SPHK1, PTGES, ANXA2, HRAS, FGF8, TOP3B, RNF4, IL6ST, ZNF268, ARPC1A, SLC1A2, RPGRIP1L, RAB14, CHRNA1, IZUMO1, RPLP1, FRMPD2, TTN, SPP2, SRD5A1, SRF, OR10X1, CCL11, HSPE1, NLGN1, L1CAM, MED26, EIF1AD, IL5, ACSL1, ATP6V1F, SH3RF2, E4F1, USH1G, GGPS1, TGFB1, EPHX1, SLC39A2, GNPDA2, ADAM22, THRAP3, MPV17L2, GRIN2D, EIF2AK2, SOD1, CD38, CDK2, IRAK2, LDLRAP1, GRIA4, RAB7A, KERA, SERINC3, RARA, PRPSAP1, OR2T10, TAF1L, STIM2, CLIC4, SHROOM3, FLRT1, ACADSB, PKD1, SIX1, CLCN2, PLRG1, PDE4A, SPRR2B, SCN3B, ACTN4, LSM4, ADORA1, PITX2, KCNS3, CD63, OSBPL1A, PCYT1A, RDH8, HOXA11, IL31RA, KNTC1, USP34, KLB, CXCL9, IL6, TLR9, TNFSF18, PDHA2, ADCYAP1, BCR, SUMO2, SYT7, SMO, INTS3, ARG1, RAB20, SORBS1, DPYS, CDK14, KIF5A, NQO1, ATF3, SNX6, AGT, JAM3, WDR5, CHUK, SMURF1, TFAP4, KCNA5, NTRK2, NAB1, SKIL, CPLANE2, FAT1, IMPDH2, CADPS2, PIGK, SF3A1, DNAAF4, PTPRC, NUP62, MYF6, TPR, GCG, HR, COL7A1, SULT1E1, SEMA5A, LSM5, GAR1, EDNRA, ID2, FOLR3, CPT1A, OR4D1, LIG1, SDC4, CACNA2D4, MTAP, PRKD1, SOX13, CACNA1S, HNRNPK, EGR3, VPS28, ADM, SPTBN4, TEN1, ASPM, WNK3, HUS1, STC1, ASCL2, ARTN, DUSP21, LAMB3, XPNPEP1, VAMP7, INO80B, TAF12, PACSIN2, IFNA17, PNPO, TCF7L2, FUNDC1, YES1, NFKB1, AFF2, SOCS3, RBM3, HES1, PSMC2, CAV1, PYCARD, OLIG2, IFIT1, DNAI2, MIEF1, SEMA4C, POLR3K, CATSPER3, NCOA2, RPS28, SIRT1, ENG, USP5, GCGR, DNAJC10, C6, SKA2, CEBPA, ROCK1, TRMT1, ZIC3, UMOD, GAK, LHPP, FLNA, GRIK5, IFT122, CDKN2A, HAVCR2, RSPO3, UGDH, NMBR, SYT2, ABI1, HLA-F, HSPB1, FGFR3, ANKRD54, CCT2, UGP2, BRCA1, SCP2, FOS, MUC6, PTPN5, GPR55, STEAP2, PTPRZ1, CDC27, ATP6V1C1, ODAD3, TST, RAP1GAP2, RAB17, HCN2, MCAT, PARL, BARD1, SLC12A6, TSR3, RNF8, DACT1, RAD51, GJA1, SLC17A3, IL4I1, MDFI, FLRT2, ABCC8, SMARCD3, VPS37B, SIRT6, CITED2, LEP, SF3A2, LYN, INPP5F, IDI1, SYT5, KRT14, FOSB, VPS29, KPNA2, FRK, TLR4, TSEN34, GRIN2B, CALR, PPP6R1, OGT, ANOS1, RETREG3, POLR2A, PPIE, F2, ATP2A3, APLP2, PALM, SPTBN1, UBR2, TRPV4, PADI2, NEUROG3, CSNK2A1, SHC1, FZD7, TICAM2, RARG, KLHL1, PTGER3, AK8, PSMA2, G6PC2, AVPR1A, CNOT12, B4GALT1, KCNB1, LY6G6D, OR4F15, COX8A, SEMA3B, SHANK3, ARIH2, FITM2, BTRC, LTF, ATF4, AARS1, PSMB9, APOA1, F11, COX4I2, TUBG1, DPPA2, SLC30A3, CXCR6, IGSF1, TTLL1, MT-ND4L, PRKCQ, FBXO31, GRN, LCAT, NDUFA13, NLRP2B, SPTAN1, FDXR, MPV17, CALM2, CLTC, P2RX4, NDFIP1, TMCO6, HDAC3, YIPF1, TPH1, PSMG2, CEL, RGS21, FYN, POU5F1, WNK4, H3C6, TNMD, TCF21, LGALS9, SEMA6D, SPON2, RORA, DNM2, SLC8A1, VPS54, KITLG, SEMA7A, USP27X, PTEN, TUBA1A, TDRKH, RCC2, ELOVL4, CTCFL, DCAF13, CYP26B1, NRXN2, NOTCH1, ARHGAP18, PHB2, CAD, TMC2, TRPM3, PGK2, VDR, PSRC1, DCP1A, PDE6G, VAMP1, DAG1, CATSPER1, TCIRG1, TXNDC9, PRKCA, SIRT4, INHBA, GSN, KRTAP5-9, TTLL6, PAK2, TF, SLC6A2, POLR2G, FBXL7, NOG, LRRK2, FGF20, JADE2, PFKFB1, PGA5, THBS3, ABCA5, PCNA, SNF8, SOX4, U2AF1L4, KBTBD7, MT1X, PDGFD, CCSAP, PSMB3, NOL3, CRIPTO, UGT1A3, MUSK, MYO16, RBP4, MEIOB, CTSZ, ZNF195, PIF1, UBA52, PMM1, RPS27A, NDEL1, MFGE8, PPP2R3A, PKD2, IRAK1, ABAT, STX3, CDKN2B, NUP58, MYF5, APLN, SMC3, RPS23, NCKAP1L, CSNK1D, H2BC21, GJA8, FREM2, KDM3A, OXTR, H1-1, GHRHR, RAMP1, DPEP1, ADAMTSL1, CRB1, GRIN1, METTL2B, DHX38, SLC34A1, PIK3CG, CTBP2, ELFN2, TESK2, ESM1, KCNG4, CCDC102A, BIK, UBQLN4, MAP4K1, BCAN, ALDH1A2, RYR2, SYK, CNTNAP4, ABCC6, NDUFAB1, CDC26, QTRT2, TRMT61B, HCK, ATP10D, MED17, CDKAL1, RRAGD, ATRIP, PRMT5, SETD4, CEP104, WNT10A, FLRT3, BCL2, SAMSN1, C1R, CCL5, CYP2D6, WLS, YOD1, DDR1, GNAS, EHD3, DGKH, LPGAT1, TXNIP, MGMT, NME5, CLPX, CIB1, KRTAP9-9, DOT1L, FBXW7, DYNLL2, CDC42EP5, MRPL53, ENO4, DLX4, DCLK1, ZGPAT, JAK3, PI4K2A, NF1, RBFOX3, INPPL1, NPR3, DDX60, H4C12, ST3GAL5, CHMP2A, PCSK5, SIRPA, TNIP3, POMC, ITGB3, FCER1G, GCLC, CD40LG, IFT20, PSMB4, KPNA1, SRPX2, TBX2, TOMM20, TINF2, APOA2, CD81, CENPW, ADGRL3, DIRAS1, MBTD1, GDF3, PTGER4, FGFR2, HEMK2, TRIM31, IFNG, WASHC1, NDUFA5, PIK3C2A, ANGPTL3, PDGFRB, GJB3, LHX1, SLC3A2, H1-0, WFIKKN2, RFTN1, MATN1, P2RX7, HS3ST2, BMP2, XDH, KCNJ15, DDIT3, STX19, NOS2, CST5, NGF, HDAC6, SYT10, OR6K3, RAB38, BBS10, PAQR5, HLA-DRA, GPD2, CLASP2, MRS2, CD80, BOC, STK4, GREM1, PKP2, CHD7, CEP43, COP1, H2BC12L, NUP50, RPS6KA2, HDAC2, GATA2, PDK2, LIPA, SERPINF2, ELAPOR1, CYP4V2, COQ7, TRIB1, STAR, PGK1, ELMO1, TUBGCP6, SHMT1, MRPS11, JAK2, POU3F3, CAV3, SH3GL3, NCOA5, PSMB5, MDM2, TRIP12, WDR77, AP1S1, STX18, MLKL, CCL24, LAMC1, KCNJ14, SH2B1, MAP3K5, PNPLA2, ABL1, S100A12, TLR5, DMD, PDCD10, HLA-DRB5, TSEN54, GABRB1, STXBP5L, PPARD, GSTM2, RB1, NKX2-3, ACP3, ZFYVE28, GZF1, TMOD3, TOE1, HNRNPA1, TXNDC17, APOBEC3G, C5AR2, KIF16B, POLQ, NRG1, KEL, HAS1, TNFRSF18, HOOK1, IL12A, SPINT4, ATP6V0A2, TRIM68, ALCAM, KCNH2, DUSP15, MMP25, MIS18A, HTR1B, S100A7, TPM1, CLU, RPS9, CORO1B, DRC9, YWHAZ, CCNK, FOXL2, KRAS, DRD2, FGF18, PMPCB, SLC28A3, SLCO2B1, ETFB, RAB24, NPY1R, GRM6, ST6GALNAC3, SRPK3, SLC39A13, ADH6, NUP153, LIMS1, CHRD, SYVN1, ITGA6, WDR74, SEMA6C, SHROOM4, CNOT1, CCL20, CX3CR1, PKM, ZNF703, SAA1, H4C2, FTH1, PIP4K2A, ADK, CNTLN, PQBP1, PGRMC2, SLC2A11, ARHGAP26, SETD6, CCR8, PDGFA, SLC29A2, ZMYND15, GYS1, NRK, GRB10, ANXA1, RAPGEF6, PIR, DACH1, ZAP70, ARID1A, KCNAB2, PARP1, MRPS6, MTNR1B, GAL, DTNBP1, MAP2K1, OR4C3, CUL3, PLA2G1B, NR6A1, OPRK1, RAN, HEYL, MTHFD1, HINFP, SNRPC, CEP57L1, CASP9, IZUMO1R, CLSPN, FBLN1, PHF5A, SUMF1, THBS1, PSME1, TUBGCP5, NGFR, URGCP, LDLR, RXRA, OPN1MW, RAPGEF3, S100A9, SCT, TGS1, STK11, B3GAT1, PDX1, ITPKB, STOML2, MTMR1, DLG4, PNKD, POLR2M, DNMT3B, SRC, IGLL1, OSM, ZC3HC1, COL1A1, EPCAM, UQCRB, E2F1, TDRD12, PPARG, PNMT, PSMF1, PKLR, CCT8, POFUT1, CUL1, FGR, PPP2R5C, TIAM2, CCT6A, LCP1, TAOK3, FOXA3, MAP2K5, NOBOX, ITGAL, VPS37C, HIF1A, SFRP2, IL2RB, SHMT2, SUPT6H, CENPE, CALM1, ZCCHC3, HOGA1, HASPIN, GIP, IFNA8, ATP2B3, JPH2, IAPP, SIAH1, THY1, SUMO1, HAND2, MSH3, LRAT, GSK3B, H3C10, HLA-DRB4, S100A8, EDEM1, DNMBP, VTI1B, SBDS, RHBDF1, BCAP31, PER1, PTK7, IL4, PPP4R3B, PBK, PRKN, DMTN, ACP2, PTK2B, GABARAP, PPP1R9B, H2BW1, CASK, TPP2, SBF2, SFTPD, CYP27A1, MTMR7, GATA6, HOXA3, SLC22A10, INHA, SMARCB1, DDR2, CASP8, ATP6AP1, CTNNB1, CACNA1F, VAMP3, PNOC, KLHL7, NFKBIA, TRIAP1, MED12, SPC25, EIF4G1, RABGGTA, TRIM13, HMOX1, FA2H, KCNC1, ETHE1, TARS3, INSR, RPL7, XPO1, PPP3CA, VSIR, TTC9B, GNGT1, DENND6A, UQCR10, CARD11, SMAD1, GYS2, SCN11A, SLC10A1, FDPS, IDH1, ZHX3, WDR24, ICMT, PCLO, VEGFC, GIPC1, DLGAP5, IRF3, S1PR5, TFAP2B, AMN, SIGIRR, MACROH2A1, KIF5B, PIN1, CEP350, TRAF3, MSX1, UBXN2A, HSP90AB1, DYNC2H1, ROBO2, H2AC18, PAX5, ZFYVE1, ENPP1, EFNA1, SGK1, PTX3, UQCC2, MAGED1, ULBP2, TNFAIP3, RBM4B, ULK2, ALAD, DNMT3A, CDC42BPB, SLC26A5, SOX17, RNF220, SPRY2, ANAPC4, GPRASP3, ITCH, ECEL1, RNF14, DUSP9, CYP1A2, ZP2, WNT1, CHRM1, ACTN2, ERP44, ATP2B1, SLX1A, FKBP14, XRCC5, RHOT2, ZBTB16, CDKL2, PTPRO, MYDGF, FPR3, TNFRSF9, FGFR1, AVP, LRTM1, FFAR1, ABCA12, FGF7, AGRN, TIMELESS, BAG5, TP53RK, ATP8B4, DNAJC11, LUM, RPL26, TPP1, REEP2, AQP3, MAVS, ARHGAP12, TWIST2, TOR1AIP1, PSMB7, PNKP, ASNSD1, RFX4, SLC26A6, SEMA3C, BASP1, TOMM22, BSCL2, NISCH, AMOT, SORBS2, GRIK1, PIK3R1, DLL4, CCR5, PIAS4, AGO4, CUL4A, MYO15A, C8A, PDGFB, IDH2, MYO1D, TNFRSF10C, RACK1, ZP3
Column: pone.0200003.s006.txt--Unnamed_105

Genes (1322): TRIM21, ANXA4, PLXNA2, CXCR1, ATP6V0A1, IL18, CRISPLD2, UBE2Q1, PTPRM, STK39, FMN1, CHRNA1, THY1, THBS1, VRK2, AVPR2, FXYD4, KIF13B, PKP4, NUP214, GPD1, GNAT1, DLX1, PPA2, SLC35A2, AGRN, SFRP2, GLRA1, CD226, SHOX2, PITX2, AGPAT1, NDUFB11, HES5, ADCY9, CATSPER3, SREBF1, PAX2, B4GALT3, CCR7, MAPK7, CAPZA3, CPSF4, PSIP1, CPT1B, CLU, MAP3K7, CNOT8, BNIP2, HLA-DRB1, SORT1, HFE, SEC63, CAMK2A, IFT172, LAMTOR3, ADAMTS20, GNA13, SCAMP5, NME1, PTPRF, SLC51B, RPL23, TFAM, CASP6, TRPM3, ACER1, H3C3, ABITRAM, CDC42, HADHB, BACH2, NPVF, GRB2, KMT2A, PACSIN1, GLUL, PSME3, KL, SH2B2, HSPA8, ACTC1, GPC3, BCL11A, PPP2R2B, CYP26C1, ABCA7, SRSF6, PDPK1, PLA2R1, GRIN2A, CDC42EP3, ZIC1, FAIM2, SNX2, RAPGEF2, RUFY3, CNTNAP2, RFNG, TNPO3, DDRGK1, UBR1, TFE3, APBA1, GRM6, UCP2, MARCKS, PPIF, DYNC2H1, CADPS, DRAXIN, B2M, ARL13B, WNT3, IGL, ZMYND11, BECN2, ELOA, FCER1G, ENC1, CKAP2, TFAP2B, PAWR, ULBP3, GABRG2, IQGAP1, PI4KA, SCN5A, HIPK1, SYVN1, HSP90AB1, TAT, TMOD4, KCNMB4, AGO1, PGAM2, THAP7, TOMM5, VPS33B, HSPD1, PTGER4, PPBP, CNRIP1, ARID5B, LRRK2, XRN1, PDE1A, ZBTB17, BRCA1, ETNPPL, DCUN1D5, LEP, DBF4, ATP2A3, CYLD, CD86, MRPL4, FFAR4, EMC7, CD38, IFNE, DPP4, SLC4A10, ITIH3, IL4R, KLB, ERCC2, UQCRC1, ATF2, H4C5, HNRNPK, NPSR1, EP300, CD40LG, DLAT, MISO1, CASP2, ACTR3, AARS2, ALKBH8, PON3, UBE2D1, ISCA1, HMGCR, BUB1B, C2CD4B, NIPSNAP1, SLC25A11, VPS37B, LMCD1, CLTRN, CEP41, RMI1, RHOG, HOXD3, RNF144A, GLP1R, RPRD1B, RRBP1, PIBF1, HAUS5, TP63, PLCE1, STRN, SCT, PAPOLA, DPF3, CTSL, CELSR2, MYO1B, MAG, GAD2, SLC26A11, CDT1, H4C8, SPTBN1, CAV3, GNAT2, RHBDD1, POU4F1, TFRC, ILF3, ENPP2, EPS15, ZDHHC11B, PTF1A, RPS7, CHRNA7, SAE1, NTRK1, RPS27A, NDUFAB1, NR5A1, IL36RN, SLC26A5, CX3CR1, IRAK3, DLGAP5, TRAF3IP2, CATSPER2, PVALB, CRH, OR5D18, ATP7B, NOX5, TNRC6B, GRIK1, SLC6A15, LRP6, SENP6, PIK3CG, WNT11, RUVBL2, PPP6C, EDN3, SUMO1, SLC22A6, NHERF1, AKAP1, GATA4, RAP1A, H4C12, HSPA1L, DMXL2, SLC3A1, GSK3B, PPFIA1, CFTR, PPM1B, H4C1, KIF26A, USP5, EPHX2, TSC2, PSMD13, RORC, STK4, PFN1, PMEL, SORD, CMTM7, ENKUR, PSMD14, CTSV, KCNA5, RPS18, SHC2, PSEN1, USE1, HES1, MAPK3, ME1, GRIN3B, SYT13, PICALM, HTR2B, PPP2CA, GPER1, CNOT10, DAPK1, FGD5, PMM2, SLPI, TGFB1, TRPM5, ACAD8, RNF5, DMTN, TERF2IP, TFR2, COL8A1, CD74, NME2, MORC3, CAT, IMMP2L, H3C6, CYP26B1, CHRDL2, KCNJ16, PTPRC, GNG4, SNAP47, CBLC, PRP4K, GPM6A, FZD5, ARHGAP11A, NFKB2, DDX4, TGFBR3, HCN1, PHB1, NR2F1, FH, TONSL, FGF2, POU3F2, CACNA1C, VAMP7, SRSF1, PGAM4, RAE1, PLK3, ACER2, ADIPOQ, MAGI2, BCS1L, INSIG1, NPPA, TLR5, HP, RGS14, PPARG, GSTM1, KRAS, NR0B1, MRPS17, SHMT1, P2RX1, ARSB, OSGEPL1, RHBDF1, FABP1, PARL, TAF12, PRKCZ, LIMK1, BUB3, SQSTM1, MAPK9, DCC, NR1D2, SLC15A5, ACSM4, RPS5, PCYT1B, YBX1, ERBB4, GAR1, FGF17, HPSE, IL23R, BPNT2, JPH3, ATP6V0E2, TRIOBP, HLA-DQB1, GATA3, FMN2, CDC40, HEXA, ATP2B2, NDST3, LDLR, PTPN1, RNF167, DDX1, ORC2, ANK1, CCL2, LRAT, PSMD4, CLEC4M, F2RL2, RPL18A, ANKRD1, CCNB1, GPC1, MYOG, NFIB, MTM1, CASP9, IL10, POLA2, MTOR, CYP2D6, PRKAG2, FCGR1A, TNR, EPHA2, SLC8A3, TEAD4, PI4K2A, P2RX7, EXTL3, B4GALT1, OSCP1, DYNLT2, PRIM1, STAP1, WIPF3, KIAA1549L, RAC1, EGLN1, TRIM17, FZD1, ATP8A2, FGF8, PTK2, CARM1, GDF5, DAB2IP, SCARB1, RRM1, TGFB1I1, CALM1, WLS, PYCARD, BDKRB2, DHX35, GLIPR2, TIAM1, KIF5B, F2RL3, ADNP, HINT1, TTLL1, KIF20B, CBLB, OR56B1, OGG1, SEC22B, TAB1, IL34, PLA2G1B, GJA1, OGN, CPSF3, DMBT1, PML, OBSL1, RAPSN, UBL5, MRGBP, ACD, FPR2, MME, RABGAP1, FGFR3, ESPL1, PSMD11, TRERF1, SEMA6C, SDF2, SVIL, ADAMTS8, CCR5, TAF1B, SMPD2, CACNA1F, LRPAP1, H2AB2, RPS29, TKFC, SLIT2, CITED1, ENG, CTNNA1, NMT1, RANGAP1, SRSF10, SOX3, APOA1, TGFB2, CUL2, SOCS3, ZIC3, SMARCA4, PPP1R15A, ESCO2, COL3A1, AKT1S1, SLC35B2, GTF2H4, FBXL2, PRMT3, PDCD10, ATR, RAB11A, MAPK14, HLA-DQA1, PIGZ, PSMF1, ATP6V1A, CALB1, ELL, COPS2, H3-4, UBE3A, BCL2, PAX6, NMNAT3, IL13, SIRPG, COX8A, DHRS7C, AKAP6, HIPK2, MUSTN1, ACTA2, CCL13, PINK1, GINS1, CTBS, PAIP2B, RACGAP1, POMC, TBPL1, ECE1, XYLT1, GIP, MPLKIP, EZH2, TMOD1, INS, STAM, P2RX2, RGS2, ARHGEF6, TRAF2, PTCH1, ARFRP1, ECT2L, PIGN, PMPCB, DOCK5, BEST4, EIF3I, MIEF2, TRIM31, UBE2N, AQP1, RPS6KA3, CDK1, ALDH9A1, BAX, FEZ1, AXL, RBM28, USP13, FUT5, IDUA, FLOT1, PCM1, TSC1, ANK2, ADM, ABR, RTF1, MICU2, NAPB, RPS24, PSMD2, ATG4C, PPP2R5A, RPS16, DDX39B, PSMD3, SUMF1, ELP3, C1QTNF3, DAG1, ISL1, RBM8A, PDHA1, RAB11FIP1, ADGRB3, PKM, FADD, POLR3F, SERPINE2, PKP3, SAMM50, TMEM67, EPHA8, STUB1, KCNAB1, SOS1, UBE2L3, PSMD5, KHDRBS2, OR3A3, BMP7, BRI3BP, POLR1B, PDIA2, CSNK1D, AGXT, PUDP, NDUFS7, LIF, DBT, CLDN9, IFITM1, POLR2F, POMZP3, PPP3CA, MYCL, ABCG8, CPLX2, PSMD10, PTPRZ1, PDE4D, PRKCB, HDAC5, SSTR2, SNRPB, IL36A, PRKCQ, MTHFD1L, ACSM1, PICK1, CACNG5, TSPOAP1, TRAF6, RAB27A, SLC26A6, WBP11, EDNRA, NUCB2, CXCR3, COL5A2, SLC38A3, TBC1D10C, JAG2, SYT1, RPS11, RPL24, PLA2G15, PAX8, USP15, DSCC1, HR, STRC, KIR2DL2, LEF1, FHL2, MYCBPAP, RPL7A, CD274, LYN, RPS21, EDN2, BRIP1, MYO19, WNT10A, CCNQ, NPR2, TPM2, NUP133, B4GALNT3, PIK3C2B, RPS6, PLCD3, XDH, OR2L5, THEMIS2, MAP3K1, FGF5, STOML2, TWF1, PRMT9, ETV1, TBXT, CCNH, ICAM1, SLC29A3, OPN1MW, SEMA3F, PAPSS1, HGS, CERT1, NOS3, CD46, H3C11, SERAC1, SMAD6, BSPH1, MAPK8IP1, CD14, ERCC1, CREB3, GCGR, CD47, PPP1CA, OPTN, UBE2S, TNFRSF18, NDUFA12, PIK3R6, SYTL3, TGFB3, SET, NIPBL, ZNHIT1, EYA1, FOXB1, SIRT2, EEF2K, TSC22D3, RNPEP, RANGRF, H2BC11, PPARGC1A, FOXK1, SLC9A6, ATP1A3, RDH13, RPH3A, PSMB7, TREML2, IFI16, TRIM28, SCARA5, AGTPBP1, POLB, HCLS1, ASCL1, CYP2F1, FUT6, IFNA17, PARD3B, APOH, MUSK, RIPK2, NPTN, BMP4, PLA2G10, ZMIZ1, RPLP1, FBXO31, METTL25B, WNK3, CALCA, GINS2, WDR1, SLC51A, PLA2G2D, SNX4, NPPB, INHA, NTSR1, SRPX, RAET1E, GALNT1, COL15A1, HPRT1, VDR, HOXC9, KCNK2, BIRC6, TAF1C, FCER1A, CLEC3B, CCL7, PATE4, ASCL2, UPF2, MLXIPL, CKS2, THBS4, SLC41A1, BCL3, COL14A1, FGD2, OSBPL8, PPWD1, VAC14, TCIRG1, PRKCE, IFT54, CNR1, RPS4X, PHIP, BTN3A2, CPA4, CD2AP, H3C12, RAG2, KIF23, LIN28A, OSR1, VEGFB, ASB4, TAF9, PGLYRP3, DKK2, PGLYRP2, FKBP1A, TRPC4, STING1, KRT8, MED16, DYNLT4, IRAK2, MECP2, BMERB1, IFNL1, BAD, DUSP19, ENSA, PTPRA, RDH11, TP53, ZNF311, PGC, WNT7A, OCRL, EGFR, INPP5F, SGPL1, IL1A, EOMES, POLE, PIK3R2, CRYGA, SNX7, OR2B11, UBE2O, ADSS2, SNX17, SRC, AGPAT5, SLC4A9, TBC1D2B, PLIN5, NCK1, CHD7, GALR1, PRKACA, LPAR3, MYC, IRF1, AKR1C4, MYH13, CALM2, PARP1, LIPG, PTGER3, PSMA7, HOXD9, SOD1, AKAP5, NPHP3, PPP1R12A, RARRES2, TGFBR2, FBXW7, KCNJ8, ANAPC1, RAP2A, TAF1, ENTPD5, CCNL2, LTBR, ALX1, APEX2, WDPCP, SRCIN1, MTNR1A, TUBGCP4, HS2ST1, ALX4, PSMB10, RAB41, RNF13, SLC6A12, OR10Z1, FGF10, RHBDD3, SLC30A5, MRPL32, FBXO5, HGF, ODAM, MTDH, TKTL1, UBE2V1, TOPORS, CST1, KDM8, KRTAP10-3, COQ5, GGCT, CDKN1B, RASSF2, KIF22, NPY, ZFYVE21, F2RL1, ATP1B3, BLNK, SNRPD1, MAPT, KLHDC8A, GPAT2, FZD6, CHRNA4, KCNJ14, RPSA, TRIM63, COX5B, MCOLN1, AHCTF1, PLCB1, ARG1, MEF2C, ECD, CDH20, HSD17B8, ARF5, CCR2, CPSF2, PRKN, FANCM, PTGDR, TSGA13, KAT5, GALE, CLN8, TBCD, SELENON, CRYZ, H3C13, RNF41, LITAF, BEST3, OXTR, TBX20, PRMT6, LIPC, KCNJ10, FHIT, CLVS2, SOX4, FBXW11, MAP1LC3B2, HES3, RP1L1, SAXO6, KCNJ3, LGALS9, PYCR2, RASAL2, TOP2A, COL5A1, XIAP, NMUR2, HLA-DPB1, TMEM38B, PDK2, DENND1C, SYT16, SLC6A4, MDH2, SPTLC1, RALGDS, TRIAP1, NDN, LTF, LEMD3, SPAG9, BSND, DNAH14, RABL3, EEF1A2, DEFA3, PRMT5, POU5F1, NLRP12, CHMP1A, MRPL44, HDGFL3, MBD4, EVI5, CEP43, GLS, ASRGL1, ADAM17, FOSB, SYT8, NUP85, FXN, PDLIM7, MYADM, TLR1, IRF7, FUT3, POLH, ADCY10, MGST2, INSM1, MED12, GTF2H5, FAU, RXFP3, BRSK2, KLF6, CATSPERZ, XBP1, CER1, BTN3A3, PDGFB, TRMT11, UBE2F, KCNE1, ITGB3, OGFOD1, ERG, JPH4, H3C8, BTG2, SHH, H1-0, CENPH, SLC16A13, TMEM17, DHX9, RTEL1, MARF1, UBA52, SLC39A5, SH3GLB1, PPARD, GLI3, H3C15, POU4F2, KDELR1, GNA15, PVR, CEP192, CD40, SYN1, STAT5B, DDX43, HRG, TRIM36, CDC7, P2RY1, FCN3, DNAJC24, ABHD2, PDK4, IL1B, WNT7B, NLRC5, ABLIM1, CDC14C, UBC, NOG, FOXF2, ASIC2, RACK1, EMP2, TBC1D22A, PRKCG, JOSD1, CHRNB2, HMGB2, COX4I2, CEMIP, CEP63, RIMS2, MUS81, INSL6, HLA-G, SLC12A2, CASK, CYP2W1, BRAT1, SERPINI2, APC, DLG1, MSX1, EPHA7, GDF2, SEMA6D, FFAR1, RECQL4, NDRG1, URM1, OR6F1, XRCC5, NCF2, TDG, P2RX4, BPGM, NUF2, CREM, HAS2, CRHR2, ALAD, EPHB2, CCL4L2, NUCLEOLIN, CACNA1G, GABRE, HOXA11, APP, PAM16, SPRR2D, GRIA1, FCRL4, ATG16L2, CYP2A13, JUNB, MAP2K7, RANBP6, PRPF4, TNIP1, POMGNT2, APOC1, XPO5, AMOT, WRAP53, PLK2, CCN1, PARP16, AS3MT, MAEL, RAF1, RAVER1, ITGB1BP2, SLC26A3, MKKS, ROBO2, MT-ND2, FPR1, NR3C1, DNAJC3, IL2RB, WDR36, PDE3B, JDP2, GRM2, FZD10, EHHADH, RFK, AVPR1B, IMPDH2, IRGM, DUSP2, CASP3, VEGFA, GPR37, CTPS2, CDK19, TRPV4, CALHM4, FBN3, XRCC1, ADCYAP1, CHCHD3, FOLR1, RPL7, LLGL2, TTN, CCDC88A, PRKCA, MRPL14, WNT5A, CDC50A, SGK1, PSMD12, MAD2L1, AK3, CHTF18, GAL, HMGB1, OR4S1, CCL5, RYR2, STIMATE, FANCD2, SEC13, NELL2, NET1, SULF1, BAG4, LPAR4, LATS1, TRIM27, GABRA3, SLC6A8, NANOS2, MSTN, BCAR1, MUL1, HUS1, HCRTR2, CHMP4A, MTCH1, NTNG2, SNX1, HAO1, LILRB1, HDAC2, F10, ARHGEF5, VAV3, TP53BP1, FGF9, BTC, PDGFRA, AP2A1, SOX11, PDE6A, IL33R, TBX3, SMAD5, SLC9A1, DYRK3, RAB34, TBC1D5, NR1H2, CTNNB1, DPM2, COX4I1, VIP, POLK, SLC17A9, RAB10, FOS, H2AZ1, RHOU, VAMP2, MFN2, NUP37, SRR, KIAA0319, SLC9B1, CDC73, SUSD2, HEYL, MYL4, UCMA, PDE1B, CD55, TTK, APLP2, RBBP8, GALR3, KIF15, MAPK11, AREG, MPC2, ACTL6A, ANKRD11, PIWIL2, ZSCAN21, OR2T8, COG1, ADD2, SKAP2, QTRT2, PCK1, NAGS, REN, AFG3L2, IFNA4, ARL2, CDK2, EIF2D, INPP1, APBA3, OR11A1, MXD1, F2R, NOL8, MDM2, WNK4, SEMA4D, ACO2, CLMP, FAM20B, KLF5, INPP5K, DIO1, HK1, GOLPH3L, GRHPR
Column: pone.0200003.s006.txt--Unnamed_106

Paper: PMC6049916 (part 39 of 145)
